Paper: PMC3125352
Source: Rummagene, which extracts columns of genes from supplementary tables. Genes are given as human symbols even where the study used another organism, and not in the table's order.

Column: 1476-511X-10-90.nxml--Gene
Caption: mimetic for 72 hours showed a 3.46 fold up-regulation (n = 3, p = 0.0**1**)  Gene expression in Jurkat cells treated with canola or corn oil mimeticCCL11CCL18CCL5CCR2CXCL11CARD18IL5IL8IL8RB
Genes (9): CCL11 CARD18 IL5 CXCL11 CXCR2 CCL18 CCR2 CXCL8 CCL5
